Paper: PMC8486213 (part 16 of 18)
Gene lists read by software from the paper's tables and supplementary files (Rummagene). Names were converted to human gene symbols, whatever the organism studied; row order is not kept.

Column: CAS-112-4377-s001.xlsx-Supplementary_Table_8-Unnamed_297
Caption: Research [JFCR]. Clinical information of samples analyzed in this study is shown in Table **[Link]**  Supplementary Material  Click here for additional data file
Genes (18): ACER3, AR, BTRC, CCKAR, CCL16, GIPR, GNAL, HRAS, KLF5, OR4C45, OR52N1, PPP2R5E, PSMA5, RPN2, SLC4A2, TK2, XPO1, ZNF282

Column: CAS-112-4377-s001.xlsx-Supplementary_Table_8-Unnamed_298
Caption: Research [JFCR]. Clinical information of samples analyzed in this study is shown in Table **[Link]**  Supplementary Material  Click here for additional data file
Genes (18): BIRC2, CCKBR, CCL17, CCND3, CNTN2, GNAQ, ITGA6, NR0B2, OR2G2, OR4F5, PDE7B, PI4K2A, PSMA6, RPS2, SIRPG, SLC5A1, TP53, YWHAB

Column: CAS-112-4377-s001.xlsx-Supplementary_Table_8-Unnamed_299
Caption: Research [JFCR]. Clinical information of samples analyzed in this study is shown in Table **[Link]**  Supplementary Material  Click here for additional data file
Genes (18): BIRC3, C5AR2, CCL19, CCNE1, ETNK1, F2RL3, GNAS, H2AC19, ITGA2, OR2A4, OR2C3, PRCP, PSMA7, RPS3, SLC5A2, TBL1X, YWHAZ, ZNF528

Column: CAS-112-4377-s001.xlsx-Supplementary_Table_8-Unnamed_300
Caption: Research [JFCR]. Clinical information of samples analyzed in this study is shown in Table **[Link]**  Supplementary Material  Click here for additional data file
Genes (18): ARHGEF16, CCL20, CCNH, GLI1, GNAT1, HSPA5, MAML2, OR4A47, OR4K1, PSMB1, RPS3A, SLC5A3, SMPD3, SRGN, TAAR5, TCF4, TUBA4A, ZFP36

Column: CAS-112-4377-s001.xlsx-Supplementary_Table_8-Unnamed_301
Caption: Research [JFCR]. Clinical information of samples analyzed in this study is shown in Table **[Link]**  Supplementary Material  Click here for additional data file
Genes (17): CCL21, DOCK10, EGLN1, GNAT2, HNF1A, HSP90AB1, LPAR2, MED29, NUP37, OR13C9, OR5AC2, P2RY10, PKMYT1, PSMB2, RPS4X, TUBG1, ZNF333

Column: CAS-112-4377-s001.xlsx-Supplementary_Table_8-Unnamed_302
Caption: Research [JFCR]. Clinical information of samples analyzed in this study is shown in Table **[Link]**  Supplementary Material  Click here for additional data file
Genes (17): CCL22, CDK2, GLP1R, GNAZ, HNF1B, ICAM1, OR11H1, OR4F17, PRKACA, PSMB3, RPS4Y1, SLC5A5, SMC3, SMPD4, TAAR2, WDR77, ZNF559

Column: CAS-112-4377-s001.xlsx-Supplementary_Table_8-Unnamed_303
Caption: Research [JFCR]. Clinical information of samples analyzed in this study is shown in Table **[Link]**  Supplementary Material  Click here for additional data file
Genes (17): BMP4, CCL25, CCNB2, GEMIN7, GNA11, GNB1, GPR55, ICAM2, MFN1, OR4A15, OR4K15, PRKAA2, PSMB4, RPS5, SLC6A1, TCF3, TEAD2

Column: CAS-112-4377-s001.xlsx-Supplementary_Table_8-Unnamed_304
Caption: Research [JFCR]. Clinical information of samples analyzed in this study is shown in Table **[Link]**  Supplementary Material  Click here for additional data file
Genes (17): CCNE2, CDK4, CXCL6, GEMIN6, GNA12, GNB2, ICAM3, OR7A5, OR8J3, PRKAB2, PRKACB, PSMB5, RPS6, S1PR2, SLC6A2, TCF12, ZNF347

Column: CAS-112-4377-s001.xlsx-Supplementary_Table_8-Unnamed_305
Caption: Research [JFCR]. Clinical information of samples analyzed in this study is shown in Table **[Link]**  Supplementary Material  Click here for additional data file
Genes (18): BMP2, CENPL, CRIPTO, CXCL11, GNA15, GNB3, ICAM4, NUP85, OPN4, OR51G2, OR7C2, PRKACA, PRKACG, PSMB6, RPS7, SLC6A3, TYMS, ZNF577

Column: CAS-112-4377-s001.xlsx-Supplementary_Table_8-Unnamed_306
Caption: Research [JFCR]. Clinical information of samples analyzed in this study is shown in Table **[Link]**  Supplementary Material  Click here for additional data file
Genes (17): CXCL5, EDC3, GLI2, GNAI1, GNG3, IRF8, LIN52, NR2F2, OR10R2, OR51E2, P2RY14, PRKACB, PRKAR1A, PSMB7, RPS8, SLC6A6, ZNF607

Column: CAS-112-4377-s001.xlsx-Supplementary_Table_8-Unnamed_307
Caption: Research [JFCR]. Clinical information of samples analyzed in this study is shown in Table **[Link]**  Supplementary Material  Click here for additional data file
Genes (16): CFI, GNAI2, GNG4, NUP214, OR4P4, OR7C1, PPARG, PRKACG, PRKAR1B, PSMB8, RPS9, SLC6A7, TGFB1, XCL1, ZNF496, ZW10

Column: CAS-112-4377-s001.xlsx-Supplementary_Table_8-Unnamed_308
Caption: Research [JFCR]. Clinical information of samples analyzed in this study is shown in Table **[Link]**  Supplementary Material  Click here for additional data file
Genes (16): AAAS, BUB3, CX3CL1, GLI3, GNAI3, GNG5, IFI27, LEFTY2, OR4C15, OR51E1, PRKAR2A, PSMB9, RPS10, SLC6A9, VAC14, ZNF514

Column: CAS-112-4377-s001.xlsx-Supplementary_Table_8-Unnamed_309
Caption: Research [JFCR]. Clinical information of samples analyzed in this study is shown in Table **[Link]**  Supplementary Material  Click here for additional data file
Genes (16): ANP32A, AURKB, CXCL12, FAR2, GNAL, GNG7, IFI35, OR4A5, OR52I2, PPARD, PRKAR2B, PSMB10, RPS11, SLC6A11, TLN1, ZNF382

Column: CAS-112-4377-s001.xlsx-Supplementary_Table_8-Unnamed_310
Caption: Research [JFCR]. Clinical information of samples analyzed in this study is shown in Table **[Link]**  Supplementary Material  Click here for additional data file
Genes (17): GNAO1, GNG10, IFIT2, KIF15, NPFFR1, OR2H2, OR4A16, PRKCA, PRKD1, PTTG1, RPS12, SEH1L, SLC6A12, TNF, TP53, UBA52, ZNF587

Column: CAS-112-4377-s001.xlsx-Supplementary_Table_8-Unnamed_311
Caption: Research [JFCR]. Clinical information of samples analyzed in this study is shown in Table **[Link]**  Supplementary Material  Click here for additional data file
Genes (17): CXCR5, E2F3, GNAQ, GNG11, GPCPD1, IFIT1, OR4A15, OR4S1, PRKCB, PSMC1, PSMF1, RAE1, RPS13, SLC7A1, TRIO, UBE2D1, ZNF566

Column: CAS-112-4377-s001.xlsx-Supplementary_Table_8-Unnamed_312
Caption: Research [JFCR]. Clinical information of samples analyzed in this study is shown in Table **[Link]**  Supplementary Material  Click here for additional data file
Genes (17): E2F2, GEMIN2, GNAS, GNGT1, HELZ2, IFIT3, KIF23, LGMN, OR10W1, OR2T6, PRKCD, PSMC2, RPS14, SHH, SLC7A2, TRPC3, UBE2E1

Column: CAS-112-4377-s001.xlsx-Supplementary_Table_8-Unnamed_313
Caption: Research [JFCR]. Clinical information of samples analyzed in this study is shown in Table **[Link]**  Supplementary Material  Click here for additional data file
Genes (17): CEP41, CNOT12, GNAT1, GNGT2, IFNA1, OR2AE1, OR4C13, P2RY12, PIK3CA, PRKCE, PSAP, PSMC3, RPS15, RUNX2, SLC8A2, TRPC4, UBE2I

Column: CAS-112-4377-s001.xlsx-Supplementary_Table_8-Unnamed_314
Caption: Research [JFCR]. Clinical information of samples analyzed in this study is shown in Table **[Link]**  Supplementary Material  Click here for additional data file
Genes (16): CEP135, GNAT2, GNRH1, IFNA2, INPP5E, KHSRP, NCOA1, OR4C12, OR4F16, PIK3CB, PRKCG, PSMC4, RPS15A, SLC8A1, TRPC5, WEE1

Column: CAS-112-4377-s001.xlsx-Supplementary_Table_8-Unnamed_315
Caption: Research [JFCR]. Clinical information of samples analyzed in this study is shown in Table **[Link]**  Supplementary Material  Click here for additional data file
Genes (16): ASAH2, CCNE2, CEP57, GNAZ, GNRH2, IFNA4, KAT2B, OR6C74, OR6N2, PRKCH, PSMC5, RPS16, SLC8A3, TNFSF13, TRPC6, XPO1

Column: CAS-112-4377-s001.xlsx-Supplementary_Table_8-Unnamed_316
Caption: Research [JFCR]. Clinical information of samples analyzed in this study is shown in Table **[Link]**  Supplementary Material  Click here for additional data file
Genes (15): CDK6, GNB1, GNRHR, IFNA5, KNTC1, NR1I2, OR6C3, OR6K2, PRKCQ, PSMC6, RPL14, RPS17, SLC9A1, SPHK2, YWHAE

Column: CAS-112-4377-s001.xlsx-Supplementary_Table_8-Unnamed_317
Caption: Research [JFCR]. Clinical information of samples analyzed in this study is shown in Table **[Link]**  Supplementary Material  Click here for additional data file
Genes (15): AGPAT3, CCNC, CCR10, CKAP5, CNOT9, FAS, GNB2, IFNA6, OR10A7, OR2G3, PRKCZ, PSMD1, RPS18, SLC9A2, YWHAG

Column: CAS-112-4377-s001.xlsx-Supplementary_Table_8-Unnamed_318
Caption: Research [JFCR]. Clinical information of samples analyzed in this study is shown in Table **[Link]**  Supplementary Material  Click here for additional data file
Genes (16): AGPAT4, ALMS1, BORCS8, CDK1, GNB3, IFNA7, KLK3, MAPKAPK2, OR14A16, OR2G2, OR51B5, PRKG1, PSMD2, RPS19, SLC9A3, ZNF30

Column: CAS-112-4377-s001.xlsx-Supplementary_Table_8-Unnamed_319
Caption: Research [JFCR]. Clinical information of samples analyzed in this study is shown in Table **[Link]**  Supplementary Material  Click here for additional data file
Genes (16): CHPT1, CNOT8, GINS1, GNG3, IFNA8, OR10AG1, OR10G2, OR2C3, PIK3CD, PRKG2, PSMD3, RPS20, SLC9A5, SMO, TUBA1A, ZNF551

Column: CAS-112-4377-s001.xlsx-Supplementary_Table_8-Unnamed_320
Caption: Research [JFCR]. Clinical information of samples analyzed in this study is shown in Table **[Link]**  Supplementary Material  Click here for additional data file
Genes (16): BAAT, FASLG, GNG4, IFNA10, MAPK1, MIS12, OR10H3, OR5J2, OR5V1, PSMD4, PSMD6, RPL23, RPS21, SLC11A1, SST, ZNF616

Column: CAS-112-4377-s001.xlsx-Supplementary_Table_8-Unnamed_321
Caption: Research [JFCR]. Clinical information of samples analyzed in this study is shown in Table **[Link]**  Supplementary Material  Click here for additional data file
Genes (16): CDC6, CENPM, FZD2, GNG5, GPR4, IFNA14, MAPK3, OR2B2, OR2T29, PNPLA2, PSMD5, PSMF1, RPS23, SLC12A1, SSTR1, ZNF468

Column: CAS-112-4377-s001.xlsx-Supplementary_Table_8-Unnamed_322
Caption: Research [JFCR]. Clinical information of samples analyzed in this study is shown in Table **[Link]**  Supplementary Material  Click here for additional data file
Genes (17): CDC20, GNG12, GNG7, HDAC1, IFNA16, NUP155, NUP37, OR10G3, OR1A1, PSMD7, RPS24, SLC12A2, SLC44A2, SSTR2, TYROBP, XCR1, ZNF160

Column: CAS-112-4377-s001.xlsx-Supplementary_Table_8-Unnamed_323
Caption: Research [JFCR]. Clinical information of samples analyzed in this study is shown in Table **[Link]**  Supplementary Material  Click here for additional data file
Genes (16): CDC25A, CENPO, GNG10, HDAC2, IFNA17, MED30, OR10H2, OR1D4, OR4C13, PROC, PSMD8, PTEN, RPS25, SLC12A4, SSTR3, TGS1

Column: CAS-112-4377-s001.xlsx-Supplementary_Table_8-Unnamed_324
Caption: Research [JFCR]. Clinical information of samples analyzed in this study is shown in Table **[Link]**  Supplementary Material  Click here for additional data file
Genes (17): CCNT1, CDC25B, CENPU, GNG11, GPAM, IFNA21, NUP93, OR10H1, OR1D5, OR4C12, PIK3CG, PROS1, PSMD9, RPS26, SLC13A1, SSTR4, VASP

Column: CAS-112-4377-s001.xlsx-Supplementary_Table_8-Unnamed_325
Caption: Research [JFCR]. Clinical information of samples analyzed in this study is shown in Table **[Link]**  Supplementary Material  Click here for additional data file
Genes (17): CDC25C, CKS1B, EIF4A3, EZR, GBA2, GNGT1, IFNAR1, NPBWR1, NUP85, OR1E1, OR4C3, RPS27, SLC14A1, SLC7A10, SMURF1, SSTR5, ZNF605

Column: CAS-112-4377-s001.xlsx-Supplementary_Table_8-Unnamed_326
Caption: Research [JFCR]. Clinical information of samples analyzed in this study is shown in Table **[Link]**  Supplementary Material  Click here for additional data file
Genes (17): BRS3, CCNT2, CDC27, CEP76, GBA3, GNGT2, IFNAR2, IL6, NUP58, OR1E2, OR1L1, OR51V1, PSAP, PSMD10, RPS27A, SLC15A1, WNT1

Column: CAS-112-4377-s001.xlsx-Supplementary_Table_8-Unnamed_327
Caption: Research [JFCR]. Clinical information of samples analyzed in this study is shown in Table **[Link]**  Supplementary Material  Click here for additional data file
Genes (16): DSN1, GNRH1, IFNB1, KIF15, NTRK1, OR11A1, OR1G1, OR8D1, PSMD11, PSMD6, RPS28, SLC15A2, TRIB3, WNT10B, XCL2, ZNF625

Column: CAS-112-4377-s001.xlsx-Supplementary_Table_8-Unnamed_328
Caption: Research [JFCR]. Clinical information of samples analyzed in this study is shown in Table **[Link]**  Supplementary Material  Click here for additional data file
Genes (16): ADCY3, CENPT, GNRH2, IFNG, OR3A3, OR8D2, PCYT2, PIK3R1, POM121, PSMD12, RPS29, SLC16A1, TAC1, TRPC7, YWHAB, ZNF439

Column: CAS-112-4377-s001.xlsx-Supplementary_Table_8-Unnamed_329
Caption: Research [JFCR]. Clinical information of samples analyzed in this study is shown in Table **[Link]**  Supplementary Material  Click here for additional data file
Genes (16): CACNA1S, CALML5, CEP290, GALNT11, GNRHR, IFNGR1, OR6A2, OR8B4, PIK3R2, PSMD13, PTGIR, RBP2, SLC17A1, SMG7, TACR2, ZNF479

Column: CAS-112-4377-s001.xlsx-Supplementary_Table_8-Unnamed_330
Caption: Research [JFCR]. Clinical information of samples analyzed in this study is shown in Table **[Link]**  Supplementary Material  Click here for additional data file
Genes (14): BAD, CACNB1, CCR10, CEP63, ELOVL5, IFNGR2, OR1L3, OR9G4, PTK2, RBM8A, SEC13, SLC34A1, TAC3, ZNF300

Column: CAS-112-4377-s001.xlsx-Supplementary_Table_8-Unnamed_331
Caption: Research [JFCR]. Clinical information of samples analyzed in this study is shown in Table **[Link]**  Supplementary Material  Click here for additional data file
Genes (14): CACNB2, CEP70, DOCK6, KIF13A, NPBWR2, NUP153, NUP43, OR51B5, PDE1C, PSME1, RORA, SLC18A1, TACR1, ZNF585B

Column: CAS-112-4377-s001.xlsx-Supplementary_Table_8-Unnamed_332
Caption: Research [JFCR]. Clinical information of samples analyzed in this study is shown in Table **[Link]**  Supplementary Material  Click here for additional data file
Genes (12): APP, B9D2, BDH1, CACNB3, CNGA3, MED14, OR10A4, OR10AG1, PSME2, PTPN1, SLC18A2, TACR3

Column: CAS-112-4377-s001.xlsx-Supplementary_Table_8-Unnamed_333
Caption: Research [JFCR]. Clinical information of samples analyzed in this study is shown in Table **[Link]**  Supplementary Material  Click here for additional data file
Genes (12): CACNB4, CNGA4, CXCR3, NDEL1, OR5J2, PTEN, PTPN6, RXRA, SLC20A1, TBXA2R, TICAM2, ZNF235

Column: CAS-112-4377-s001.xlsx-Supplementary_Table_8-Unnamed_334
Caption: Research [JFCR]. Clinical information of samples analyzed in this study is shown in Table **[Link]**  Supplementary Material  Click here for additional data file
Genes (12): C3, CDT1, GPR4, IKBKB, JAM2, MSMO1, OR4N4, OR8S1, SLC20A2, ST8SIA4, TRIB3, ZNF561

Column: CAS-112-4377-s001.xlsx-Supplementary_Table_8-Unnamed_335
Caption: Research [JFCR]. Clinical information of samples analyzed in this study is shown in Table **[Link]**  Supplementary Material  Click here for additional data file
Genes (12): C3AR1, IL1A, OR52B2, PTPN6, RAB5A, SC5D, SEH1L, SLCO2A1, TBL1XR1, UTS2R, XCR1, ZNF101

Column: CAS-112-4377-s001.xlsx-Supplementary_Table_8-Unnamed_336
Caption: Research [JFCR]. Clinical information of samples analyzed in this study is shown in Table **[Link]**  Supplementary Material  Click here for additional data file
Genes (12): IL1B, KIF18A, MYH14, NPW, OR4C13, OR4E2, PTPRC, RAC1, SCP2, SLCO1A2, TRH, ZNF264

Column: CAS-112-4377-s001.xlsx-Supplementary_Table_8-Unnamed_337
Caption: Research [JFCR]. Clinical information of samples analyzed in this study is shown in Table **[Link]**  Supplementary Material  Click here for additional data file
Genes (12): GPR17, IL1R1, MED23, OR4C12, OR5L2, PVR, RAC2, SDC1, SEMA6D, SLC22A1, SMC1A, TRHR

Column: CAS-112-4377-s001.xlsx-Supplementary_Table_8-Unnamed_338
Caption: Research [JFCR]. Clinical information of samples analyzed in this study is shown in Table **[Link]**  Supplementary Material  Click here for additional data file
Genes (12): ABCG5, GPR18, H3-4, IL1RAP, MED17, NECTIN2, NPBWR1, OR5K1, RAD51C, SLC22A3, ST8SIA2, TSHB

Column: CAS-112-4377-s001.xlsx-Supplementary_Table_8-Unnamed_339
Caption: Research [JFCR]. Clinical information of samples analyzed in this study is shown in Table **[Link]**  Supplementary Material  Click here for additional data file
Genes (12): ABCG8, H4C9, IL1RN, MED25, MED26, OR2L13, OR2Z1, OR51V1, RAC1, RAD51B, SLC22A2, TSHR

Column: CAS-112-4377-s001.xlsx-Supplementary_Table_8-Unnamed_340
Caption: Research [JFCR]. Clinical information of samples analyzed in this study is shown in Table **[Link]**  Supplementary Material  Click here for additional data file
Genes (10): C5, CDC7, IL2, MED27, NCOA3, OR10H5, OR4D1, OR8D1, RAF1, SLC22A4

Column: CAS-112-4377-s001.xlsx-Supplementary_Table_8-Unnamed_341
Caption: Research [JFCR]. Clinical information of samples analyzed in this study is shown in Table **[Link]**  Supplementary Material  Click here for additional data file
Genes (12): C5AR1, CDC45, GALNT17, IL2RA, MED10, MED7, MTMR14, OR2L13, OR8D2, PRKACA, RAP1A, SLC22A5

Column: CAS-112-4377-s001.xlsx-Supplementary_Table_8-Unnamed_342
Caption: Research [JFCR]. Clinical information of samples analyzed in this study is shown in Table **[Link]**  Supplementary Material  Click here for additional data file
Genes (11): H2AC14, IL2RB, MED20, NCK2, OPN1MW2, OR14A16, OR8B4, PLA2G2F, PRKACB, RAP1B, SLC2A11

Column: CAS-112-4377-s001.xlsx-Supplementary_Table_8-Unnamed_343
Caption: Research [JFCR]. Clinical information of samples analyzed in this study is shown in Table **[Link]**  Supplementary Material  Click here for additional data file
Genes (11): ABCC8, CERK, GNB4, H2AC6, IL2RG, LPAR4, OR9G4, PRKACG, RAP1GAP, SEMA7A, ZNF254

Column: CAS-112-4377-s001.xlsx-Supplementary_Table_8-Unnamed_344
Caption: Research [JFCR]. Clinical information of samples analyzed in this study is shown in Table **[Link]**  Supplementary Material  Click here for additional data file
Genes (11): CNTNAP1, ELOVL1, H2AC4, IL3, MCHR1, NPBWR2, NR1D1, OR1J2, REL, SELL, TF

Column: CAS-112-4377-s001.xlsx-Supplementary_Table_8-Unnamed_345
Caption: Research [JFCR]. Clinical information of samples analyzed in this study is shown in Table **[Link]**  Supplementary Material  Click here for additional data file
Genes (11): BMP1, GPER1, H2AC18, HELZ2, IL3RA, NCOR1, OR10A4, OR10J1, RELA, SELP, TFRC

Column: CAS-112-4377-s001.xlsx-Supplementary_Table_8-Unnamed_346
Caption: Research [JFCR]. Clinical information of samples analyzed in this study is shown in Table **[Link]**  Supplementary Material  Click here for additional data file
Genes (11): CXCR3, H2AC20, IL5, LPIN3, NCOR2, OR2V2, OR4F3, RBSN, RNF4, TPR, UNC5C

Column: CAS-112-4377-s001.xlsx-Supplementary_Table_8-Unnamed_347
Caption: Research [JFCR]. Clinical information of samples analyzed in this study is shown in Table **[Link]**  Supplementary Material  Click here for additional data file
Genes (9): IL5RA, MLNR, NCOA1, OR2A42, POTEM, PRLHR, RNF6, VIP, ZNF432

Column: CAS-112-4377-s001.xlsx-Supplementary_Table_8-Unnamed_348
Caption: Research [JFCR]. Clinical information of samples analyzed in this study is shown in Table **[Link]**  Supplementary Material  Click here for additional data file
Genes (12): ASAH2B, FFAR1, H2BC13, IL6, KIF9, NUMB, OR2V2, OR4N4, RPS6KB2, SLC35A2, TGS1, VIPR1

Column: CAS-112-4377-s001.xlsx-Supplementary_Table_8-Unnamed_349
Caption: Research [JFCR]. Clinical information of samples analyzed in this study is shown in Table **[Link]**  Supplementary Material  Click here for additional data file
Genes (10): FFAR3, H2BC15, IL6R, MAML1, NRP2, RPS27A, SLC10A1, SLC30A1, UTS2R, VIPR2

Column: CAS-112-4377-s001.xlsx-Supplementary_Table_8-Unnamed_350
Caption: Research [JFCR]. Clinical information of samples analyzed in this study is shown in Table **[Link]**  Supplementary Material  Click here for additional data file
Genes (11): CNGB1, FFAR2, H2BC14, IL6ST, MED24, NPW, NRP1, RNF123, SLC10A2, SLC30A2, WNT1

Column: CAS-112-4377-s001.xlsx-Supplementary_Table_8-Unnamed_351
Caption: Research [JFCR]. Clinical information of samples analyzed in this study is shown in Table **[Link]**  Supplementary Material  Click here for additional data file
Genes (11): GPR17, GRK5, HDAC3, IL7, MED12, OR7A17, SHC1, SLC25A1, SLC30A3, UBE2O, WNT2

Column: CAS-112-4377-s001.xlsx-Supplementary_Table_8-Unnamed_352
Caption: Research [JFCR]. Clinical information of samples analyzed in this study is shown in Table **[Link]**  Supplementary Material  Click here for additional data file
Genes (11): ABR, CDK5R1, GPR18, IL7R, NR1I3, NUP37, OR13G1, P2RY12, SEC13, SLCO1A2, WNT3

Column: CAS-112-4377-s001.xlsx-Supplementary_Table_8-Unnamed_353
Caption: Research [JFCR]. Clinical information of samples analyzed in this study is shown in Table **[Link]**  Supplementary Material  Click here for additional data file
Genes (12): BLK, CACNA1I, CXCL1, H2BC9, IL18, KLC2, NR1D2, OR2Y1, OR2Z1, SLC39A7, SMARCD3, WNT5A

Column: CAS-112-4377-s001.xlsx-Supplementary_Table_8-Unnamed_354
Caption: Research [JFCR]. Clinical information of samples analyzed in this study is shown in Table **[Link]**  Supplementary Material  Click here for additional data file
Genes (10): ATP8B4, CACNA1H, CXCL2, INPPL1, OR10H5, OR6S1, SELL, SLC3A2, SMPD1, WNT6

Column: CAS-112-4377-s001.xlsx-Supplementary_Table_8-Unnamed_355
Caption: Research [JFCR]. Clinical information of samples analyzed in this study is shown in Table **[Link]**  Supplementary Material  Click here for additional data file
Genes (9): BLMH, CACNA1G, CXCL3, CYBRD1, IRAK1, OR2L13, OR9A2, SMPD2, WNT7A

Column: CAS-112-4377-s001.xlsx-Supplementary_Table_8-Unnamed_356
Caption: Research [JFCR]. Clinical information of samples analyzed in this study is shown in Table **[Link]**  Supplementary Material  Click here for additional data file
Genes (11): CCNC, FBXW4, GRP, H2BC17, IRAK2, NUP85, OR14A16, OR2B6, PJA1, SQLE, WNT7B

Column: CAS-112-4377-s001.xlsx-Supplementary_Table_8-Unnamed_357
Caption: Research [JFCR]. Clinical information of samples analyzed in this study is shown in Table **[Link]**  Supplementary Material  Click here for additional data file
Genes (11): FOXH1, GLRA3, GRPR, H2BC21, H3C13, IRF1, LPAR4, MLST8, OR2F1, SRD5A1, WNT8B

Column: CAS-112-4377-s001.xlsx-Supplementary_Table_8-Unnamed_358
Caption: Research [JFCR]. Clinical information of samples analyzed in this study is shown in Table **[Link]**  Supplementary Material  Click here for additional data file
Genes (10): CCND3, GPR132, IRF2, MCHR1, NUF2, OR4M1, RNF25, SLC8B1, SRD5A2, WNT10B

Column: CAS-112-4377-s001.xlsx-Supplementary_Table_8-Unnamed_359
Caption: Research [JFCR]. Clinical information of samples analyzed in this study is shown in Table **[Link]**  Supplementary Material  Click here for additional data file
Genes (10): AKR1D1, ANXA1, GPER1, H4C1, IRF3, NUP214, OR12D2, SLC8A2, WASL, WNT11

Column: CAS-112-4377-s001.xlsx-Supplementary_Table_8-Unnamed_360
Caption: Research [JFCR]. Clinical information of samples analyzed in this study is shown in Table **[Link]**  Supplementary Material  Click here for additional data file
Genes (10): H4C4, HCRT, IRF4, OR2B11, OR2V2, RPS6KA4, SLC44A4, SLC8A1, SREBF1, WNT2B

Column: CAS-112-4377-s001.xlsx-Supplementary_Table_8-Unnamed_361
Caption: Research [JFCR]. Clinical information of samples analyzed in this study is shown in Table **[Link]**  Supplementary Material  Click here for additional data file
Genes (11): AAAS, H4C6, HCRTR1, IRF5, MLNR, SH3GL2, SLC8A3, SREBF2, ST6GAL1, UNC5A, WNT9A

Column: CAS-112-4377-s001.xlsx-Supplementary_Table_8-Unnamed_362
Caption: Research [JFCR]. Clinical information of samples analyzed in this study is shown in Table **[Link]**  Supplementary Material  Click here for additional data file
Genes (12): GPR39, H4C12, HCRTR2, IRF6, OR8B8, SEMA5A, SHC1, SLC16A1, SLC2A10, ST3GAL1, STAR, WNT9B

Column: CAS-112-4377-s001.xlsx-Supplementary_Table_8-Unnamed_363
Caption: Research [JFCR]. Clinical information of samples analyzed in this study is shown in Table **[Link]**  Supplementary Material  Click here for additional data file
Genes (11): CXCR4, ELOVL4, FFAR1, H4C11, IRF7, MED30, OR8G1, SLC7A5, SOD1, ST3GAL2, TAAR6

Column: CAS-112-4377-s001.xlsx-Supplementary_Table_8-Unnamed_364
Caption: Research [JFCR]. Clinical information of samples analyzed in this study is shown in Table **[Link]**  Supplementary Material  Click here for additional data file
Genes (11): ARTN, FFAR3, FZD5, GNPNAT1, H4C3, HRH1, IRS1, OR4D2, SLC38A1, SOS1, SULT2A1

Column: CAS-112-4377-s001.xlsx-Supplementary_Table_8-Unnamed_365
Caption: Research [JFCR]. Clinical information of samples analyzed in this study is shown in Table **[Link]**  Supplementary Material  Click here for additional data file
Genes (12): ACVR1B, ANAPC1, CALCA, FFAR2, H4C8, HRH2, ISG20, MED22, OR4Q3, SLC14A2, SPARC, ST3GAL3

Column: CAS-112-4377-s001.xlsx-Supplementary_Table_8-Unnamed_366
Caption: Research [JFCR]. Clinical information of samples analyzed in this study is shown in Table **[Link]**  Supplementary Material  Click here for additional data file
Genes (10): BOC, CALCB, GRK5, H4C2, HTR1A, ITGAL, OR10A3, SEH1L, SMURF2, SPN

Column: CAS-112-4377-s001.xlsx-Supplementary_Table_8-Unnamed_367
Caption: Research [JFCR]. Clinical information of samples analyzed in this study is shown in Table **[Link]**  Supplementary Material  Click here for additional data file
Genes (10): ACVR2A, FZD3, GRB2, H4C5, HTR1B, ITGAV, PRKG1, SLC4A9, SRC, TBL1X

Column: CAS-112-4377-s001.xlsx-Supplementary_Table_8-Unnamed_368
Caption: Research [JFCR]. Clinical information of samples analyzed in this study is shown in Table **[Link]**  Supplementary Material  Click here for additional data file
Genes (11): ABR, ADM2, H4C13, HTR1D, ITGB1, KLC2, OR1J4, RPS6KA5, SLC41A2, STIM1, TEAD1

Column: CAS-112-4377-s001.xlsx-Supplementary_Table_8-Unnamed_369
Caption: Research [JFCR]. Clinical information of samples analyzed in this study is shown in Table **[Link]**  Supplementary Material  Click here for additional data file
Genes (10): GRM1, H4C14, HTR1E, ITGB2, MED14, PRKG2, SLC9A7, STX4, TEAD4, WNT10A

Column: CAS-112-4377-s001.xlsx-Supplementary_Table_8-Unnamed_370
Caption: Research [JFCR]. Clinical information of samples analyzed in this study is shown in Table **[Link]**  Supplementary Material  Click here for additional data file
Genes (11): ACVR2B, GRM2, HTR1F, ITGB5, MAD1L1, OR6A2, RAE1, SIPA1, STXBP3, TAS1R2, TEAD3

Column: CAS-112-4377-s001.xlsx-Supplementary_Table_8-Unnamed_371
Caption: Research [JFCR]. Clinical information of samples analyzed in this study is shown in Table **[Link]**  Supplementary Material  Click here for additional data file
Genes (10): ATRIP, BSG, GRM3, HTR2A, ITGB7, KLF4, OR2M4, SLC7A3, TAS1R1, TM7SF2

Column: CAS-112-4377-s001.xlsx-Supplementary_Table_8-Unnamed_372
Caption: Research [JFCR]. Clinical information of samples analyzed in this study is shown in Table **[Link]**  Supplementary Material  Click here for additional data file
Genes (9): CD24, GINS4, GPR68, GRM4, HTR2B, ITK, OR2S2, SLC35B4, SYK

Column: CAS-112-4377-s001.xlsx-Supplementary_Table_8-Unnamed_373
Caption: Research [JFCR]. Clinical information of samples analyzed in this study is shown in Table **[Link]**  Supplementary Material  Click here for additional data file
Genes (11): CER1, FZD1, GRM6, HTR2C, ITPR2, MCM8, OR10P1, SKP1, SLC43A1, TBXA2R, TXNRD1

Column: CAS-112-4377-s001.xlsx-Supplementary_Table_8-Unnamed_374
Caption: Research [JFCR]. Clinical information of samples analyzed in this study is shown in Table **[Link]**  Supplementary Material  Click here for additional data file
Genes (10): CUL1, FZD4, GRM7, HTR4, ITPR3, OR10K2, PEX3, SKP2, SLIT2, TEK

Column: CAS-112-4377-s001.xlsx-Supplementary_Table_8-Unnamed_375
Caption: Research [JFCR]. Clinical information of samples analyzed in this study is shown in Table **[Link]**  Supplementary Material  Click here for additional data file
Genes (9): ABCC11, ADIPOQ, FZD6, GRM8, HTR5A, JAK1, KIF2B, OR10K1, TF

Column: CAS-112-4377-s001.xlsx-Supplementary_Table_8-Unnamed_376
Caption: Research [JFCR]. Clinical information of samples analyzed in this study is shown in Table **[Link]**  Supplementary Material  Click here for additional data file
Genes (9): CXCL1, FZD7, HTR6, JAK2, MED21, OR2A14, SLC22A16, SMARCA5, TFPI

Column: CAS-112-4377-s001.xlsx-Supplementary_Table_8-Unnamed_377
Caption: Research [JFCR]. Clinical information of samples analyzed in this study is shown in Table **[Link]**  Supplementary Material  Click here for additional data file
Genes (10): CXCL2, FKBP6, FZD8, HTR7, JAK3, NTN1, OR2K2, SLC4A4, TGFB1, UGCG

Column: CAS-112-4377-s001.xlsx-Supplementary_Table_8-Unnamed_378
Caption: Research [JFCR]. Clinical information of samples analyzed in this study is shown in Table **[Link]**  Supplementary Material  Click here for additional data file
Genes (10): ABCC3, CXCL3, FZD9, IAPP, JUN, MED23, OFD1, OR2F2, SLC25A20, TGFB2

Column: CAS-112-4377-s001.xlsx-Supplementary_Table_8-Unnamed_379
Caption: Research [JFCR]. Clinical information of samples analyzed in this study is shown in Table **[Link]**  Supplementary Material  Click here for additional data file
Genes (10): ARF1, ELOVL6, GRP, H2BC12, HCAR2, MED17, OR2L2, RAB11A, TAAR8, TGFB3

Column: CAS-112-4377-s001.xlsx-Supplementary_Table_8-Unnamed_380
Caption: Research [JFCR]. Clinical information of samples analyzed in this study is shown in Table **[Link]**  Supplementary Material  Click here for additional data file
Genes (11): GRPR, KIF2A, LEFTY2, MBOAT7, MED26, OR6B1, OR8D4, SLC5A6, TAS1R3, TUBGCP6, UBE2Z
